Paper: PMC3653724 (part 1 of 2)
Source: Rummagene, which extracts columns of genes from supplementary tables. Genes are given as human symbols even where the study used another organism, and not in the table's order.

Column: 2040-2392-4-10-S1.xls-9_Expression_and_Inherited_Sets-Unnamed_1
Caption: [6]. This study performed genome-wide microarray analysis on unremarkable postmortem human brain tissue from **1**  Additional file 1Supplementary data tables. Table S1 presenting genes differentially expressed by sex used for this analysis. Table S2 presenting gene ontology results from DAVID analysis of female genes. Table S3 presenting gene ontology results from DAVID analysis of male genes. Table S4 presenting results from Ingenuity Pathways Analysis of male genes. Table S5 presenting results from Ingenuity Pathways Analysis of female genes. Table S6 presenting results from GeneGo analysis of male genes. Table S7 presenting results from GeneGo analysis of female genes. Table S8 presenting DAVID analysis of all AutKB Genes. Table S9 presenting expression and inherited ASD candidate gene sets. Table S10 presenting expression set DAVID enrichment results. Table S11 presenting inherited set DAVID enrichment results  Click here for file
Genes (130): ABCC1, ADRA1B, AHCYL2, APCDD1, ARHGEF26, BICDL1, CACNA1I, CCDC148, CDH10, CDH17, CDH22, CDH8, CDH9, CDK14, CENPC, CHRM5, CNGA3, CNTNAP2, CPA1, CPA2, CSRNP3, CTNNA2, CTNNA3, CUX1, DAB1, DCC, DHRS3, DMD, DNAJC10, DNER, DOCK4, DRD3, EDEM1, ELN, EPHA5, ERBB4, ESRRB, EXOC4, FBXO24, FBXO33, FEZF1, FEZF2, FHIT, FOXP2, FRK, GALNT18, GAS1, GAS2, GNPTAB, GPD2, GRIN2A, GSG1L, HAT1, HS3ST5, IMMP2L, ING3, JARID2, KCNB1, KCND2, KDM4C, KLHL21, LAMB4, LCP2, LEKR1, LEPR, LHFPL3, LRATD1, LRFN5, LRMDA, LRRC1, LRRTM4, LZTS2, MACROD2, MCM7, MDGA2, METTL22, MFSD6, MYH11, MYO16, MYO3B, NANOG, NEMP2, NID1, NLGN4X, NOSTRIN, NTM, OPRM1, OSBPL6, OXTR, PLD5, PLXNA4, POM121L2, POU6F2, PPP2R5C, PRKX, PSD3, PTPRD, PTPRN2, PUM2, RASGRP4, RBFOX1, RELN, RHOXF1, RIMS1, RUNX1, RYR2, SCN2A, SEMA4D, SEMA5A, SETD7, SLC13A1, SLC25A13, SLC9C1, SLTM, SMO, SP110, SPATA16, ST8SIA2, STK33, SYPL1, SYT17, TAF1C, TAS2R1, TFPI, TSPAN12, TUT7, UPP2, VASH1, ZNF385B, ZNF622

Column: 2040-2392-4-10-S1.xls-9_Expression_and_Inherited_Sets-Unnamed_12
Genes (927): A4GALT, AAGAB, ACAP3, ACO2, ACR, ADA2, ADAM10, ADAM28, ADAM7, ADAMDEC1, ADGRF1, ADGRF4, ADGRF5, ADM2, ADORA2A, ADRA1A, ADSL, AGPAT5, AGRN, AHSP, AIFM3, AKAP4, ALDH1A2, ALDOA, ALG12, ANAPC15, ANGPT2, ANKDD1A, ANKRD54, ANO1, ANXA2, APBA2, APH1B, APOBEC3A, APOBEC3B, APOBEC3C, APOBEC3D, APOBEC3F, APOBEC3G, APOBEC3H, APOBR, AQP9, ARAF, ARAP1, ARFGAP3, ARHGAP11A, ARHGAP11B, ARHGAP8, ARHGEF10, ARHGEF17, ARMC5, ARRB1, ARSA, ARVCF, ASAH1, ASPHD1, ATAD3A, ATAD3B, ATAD3C, ATF4, ATG16L2, ATP10A, ATP2A1, ATP6V1B2, ATP6V1E1, ATXN10, ATXN2L, AURKAIP1, B3GALT6, BAIAP2L2, BCKDK, BCL2L13, BCL7C, BCR, BID, BIK, BIN3, BLK, BMP1, BMP15, BNIP2, BNIP3L, BOLA2, BRD1, C16orf54, C1QTNF12, C1QTNF6, C1orf159, C22orf15, C22orf23, C22orf39, C2CD3, C2CD4A, C2CD4B, C8orf58, C8orf74, CA12, CABIN1, CACNA1F, CACNA1I, CALML6, CARD10, CBX6, CBX7, CBY1, CCAR2, CCDC116, CCDC120, CCDC134, CCDC22, CCDC25, CCNB2, CCNB3, CCNL2, CCT8L2, CD19, CD2AP, CD2BP2, CDC42EP1, CDC45, CDCA2, CDIPT, CDK11A, CDK11B, CDPF1, CECR2, CELSR1, CENPM, CENPQ, CERK, CFAP119, CFAP74, CFP, CHADL, CHCHD10, CHKB, CHMP7, CHRDL2, CHRFAM7A, CHRNA2, CHRNA7, CIAO2A, CILP, CIMAP1B, CLCN5, CLDN23, CLDN5, CLIC5, CLN3, CLN8, CLPB, CLPX, CLTCL1, CLU, CNOT7, COA4, COMT, CORO1A, COX6A2, CPT1B, CPTP, CRELD2, CRISP1, CRISP2, CRISP3, CRKL, CRYBB2, CRYBB3, CSDC2, CSGALNACT1, CSMD1, CSNK1E, CSNK1G1, CTF1, CTSB, CTTN, CYB5R3, CYFIP1, CYP2D6, CYP2D7, CYP39A1, CYTH4, DAPK2, DCTPP1, DDT, DDTL, DDX17, DEFA1B, DEFA4, DEFA5, DEFA6, DEFB1, DEFB103A, DEFB104B, DEFB105B, DEFB106B, DEFB107B, DEFB108B, DEFB109B, DEFB110, DEFB112, DEFB113, DEFB114, DEFB130A, DEFB134, DEFB135, DEFB136, DEFB4A, DENND4A, DENND6B, DERL3, DESI1, DGCR2, DGCR6, DGCR6L, DGCR8, DGKK, DHCR7, DIS3L, DLC1, DLGAP2, DMC1, DMTN, DNAJB13, DNAJB7, DNAL4, DOC2A, DOCK5, DOK2, DPP8, DPYSL2, DRICH1, DUSP4, DVL1, EBF2, EBP, EFCAB6, EFHC1, EGR3, EIF3C, EIF3CL, EIF3L, ELFN2, ELK1, ELP3, ENPP4, ENPP5, ENTHD1, ENTPD4, ENTREP2, EP300, EPHX2, ERAS, ERI1, ERICH1, ESCO2, ESS2, EXTL3, EZHIP, FAAP20, FADD, FAM120C, FAM156A, FAM156B, FAM167A, FAM168A, FAM81A, FAM86B1, FAM86B2, FAN1, FBLN1, FBRS, FBXL19, FBXL22, FBXO16, FBXO25, FCHSD2, FDFT1, FGD1, FGF17, FGF19, FGF20, FGF3, FGF4, FGL1, FHIP2B, FIMP1, FMN1, FOLR1, FOLR2, FOLR3, FOXB1, FOXP3, FTSJ1, FUS, FZD3, GAB4, GABRA5, GABRB3, GABRD, GABRG3, GAGE1, GAGE10, GAGE12D, GAGE12J, GAGE13, GAGE2A, GAGE2B, GAGE2C, GAGE2D, GAGE2E, GAGE4, GAGE8, GALR3, GATA1, GATA4, GCAT, GCNT3, GDPD3, GDPD5, GFRA2, GGA1, GGT1, GGT5, GGTLC2, GLOD5, GLYATL3, GNAZ, GNB1, GNB1L, GNL3L, GNRH1, GOLGA6L1, GOLGA6L6, GOLGA8G, GPKOW, GPR173, GRAMD4, GRAP2, GREM1, GRIPAP1, GRK3, GSC2, GSG1L, GSPT2, GSTT1, GSTT2, GSTT4, GTF2A2, GTPBP1, GTSE1, GUCD1, H1-0, HACD3, HDAC10, HDAC6, HDHD5, HERC1, HERC2, HES4, HIC2, HIRA, HIRIP3, HMBOX1, HR, HSD17B10, HSD3B7, HUWE1, ICE2, IGDCC3, IGDCC4, IGLL1, IL17A, IL17F, IL17RA, IL17REL, IL18BP, IL27, INO80E, INPPL1, INTS10, INTS11, INTS14, INTS9, IQSEC2, ISG15, ITGAD, ITGAL, ITGAM, ITGAX, JOSD1, KAT8, KATNIP, KBTBD11, KBTBD13, KCND1, KCNE3, KCNJ4, KCTD13, KCTD9, KDELR3, KDM5C, KIAA0930, KIAA1671, KIF13B, KLF13, KLHDC7B, KLHL17, KLHL22, KLHL35, KRABD5, KRTAP5-10, KRTAP5-11, KRTAP5-7, KRTAP5-8, KRTAP5-9, L3MBTL2, LACTB, LAMTOR1, LAT, LCTL, LDHAL6B, LGALS1, LGALS2, LGI3, LHFPL7, LIPC, LMF2, LONRF1, LOXL2, LPL, LRRC75B, LRTOMT, LZTR1, LZTS1, MAFF, MAGED1, MAGED4, MAGED4B, MAGEL2, MAGIX, MAP2K1, MAPK1, MAPK11, MAPK12, MAPK3, MAPK8IP2, MAZ, MCAT, MCHR1, MCM3, MCPH1, MED15, MEGF11, MEI1, MEP1A, MFHAS1, MFNG, MGAT3, MIB2, MICAL3, MICALL1, MICU3, MIEF1, MIF, MINDY2, MIOX, MKRN3, MLC1, MMP11, MMP23B, MMUT, MORN1, MOV10L1, MPPED1, MRPL20, MRPL40, MRPL48, MRTFA, MSR1, MSRA, MTFMT, MTMR10, MTMR7, MTMR9, MTUS1, MVP, MXRA8, MYL11, MYO1E, MYOM2, NADK, NADSYN1, NAGA, NAT1, NAT2, NCAPH2, NDN, NDUFA6, NEFL, NEFM, NEIL2, NEU3, NFAM1, NFATC2IP, NIPA1, NIPA2, NKX3-1, NOC2L, NOL12, NPAP1, NPIPB7, NPM2, NPTXR, NSMCE3, NUDT10, NUDT11, NUDT18, NUGGC, NUMA1, NUP50, NUPR1, OAZ2, OCA2, OPN5, OR11H1, OR2AT4, OR4F21, OR4F3, OR4F5, OR4M2, OR4N4, ORAI3, OTUD5, OTUD7A, P2RX6, P2RY2, P2RY6, P4HA3, PAAF1, PACSIN2, PAGE1, PAGE4, PAGR1, PANX2, PAQR8, PARP16, PARVB, PARVG, PBK, PCLAF, PCM1, PCSK1N, PDCD7, PDE2A, PDGFB, PDGFRL, PDLIM2, PDXP, PEBP4, PEX26, PGK2, PGM2L1, PHETA2, PHF21B, PHF5A, PHF8, PHKG2, PHOX2A, PHYHIP, PI4KA, PICK1, PIF1, PIM2, PIM3, PINX1, PIWIL2, PIWIL3, PKDREJ, PKHD1, PLA2G6, PLA2G7, PLEKHB1, PLEKHN1, PLEKHO2, PLP2, PLXNB2, PMM1, PNMA2, PNOC, PNPLA3, PNPLA5, POLD3, POLDIP3, POLR2F, POLR3D, POLR3H, PORCN, POTEB, POTEH, PPARA, PPFIA1, PPIB, PPIL2, PPM1F, PPME1, PPP1R3B, PPP1R3F, PPP2R2A, PPP3CC, PPP4C, PPP6R2, PQBP1, PRAF2, PRAG1, PRAME, PRICKLE3, PRKCZ, PRODH, PRR14, PRR5, PRR5-ARHGAP8, PRRT2, PRSS36, PRSS53, PRSS55, PRSS8, PSD3, PTCHD4, PTK2B, PUSL1, PYCARD, PYDC1, QPRT, R3HCC1, RAB11A, RAB36, RAB6A, RAB8B, RABEP2, RABL2B, RAC2, RANBP1, RANGAP1, RASL12, RBM3, RBPMS2, RBX1, RCAN2, REEP4, RELT, RGL4, RHAG, RHOBTB2, RIBC1, RIBC2, RIMBP3, RIMBP3C, RNF111, RNF121, RNF169, RNF40, RORA, RP1L1, RPL3, RPL4, RPS19BP1, RPS27L, RPS3, RRP7A, RSPH14, RTL10, RTL6, RTN4R, RUNX2, RUSF1, RYR3, SACK1F, SAMD11, SAMM50, SBF1, SBK1, SCARA3, SCARA5, SCARF2, SCG5, SCNN1D, SCO2, SCUBE1, SDF2L1, SDF4, SELENOO, SEPHS2, SERHL2, SERPIND1, SETD1A, SEZ6L2, SFTPC, SGCZ, SGF29, SGSM1, SGSM3, SH2B1, SH2D4A, SH3BP1, SHANK2, SHANK3, SHISAL1, SHROOM4, SIRAL2, SKI, SLC16A8, SLC18A1, SLC24A1, SLC25A1, SLC25A17, SLC25A18, SLC25A27, SLC25A37, SLC2A11, SLC35A2, SLC35E2B, SLC35G5, SLC38A5, SLC39A14, SLC51B, SLC5A2, SLC7A2, SLC7A4, SLCO2B1, SLTM, SLX1A, SMAD3, SMAD6, SMARCB1, SMC1A, SMC1B, SMDT1, SNAP29, SNAPC5, SNRPD3, SNRPN, SNU13, SNURF, SNX1, SNX22, SORBS3, SOX10, SOX7, SPACA5, SPAG11A, SPAG11B, SPANXN5, SPCS2, SPECC1L, SPG21, SPN, SPNS1, SRCAP, SREBF2, SSTR3, SSU72, SSX1, SSX2, SSX3, SSX4, SSX5, SSX7, ST13, STARD10, STC1, STMN4, STX1B, STX4, SULT1A1, SULT1A2, SULT1A3, SULT4A1, SUN2, SUPT3H, SUSD2, SUV39H1, SYCE3, SYN1, SYNGR1, SYP, TAB1, TAFA5, TANGO2, TAOK2, TAS1R3, TBC1D10B, TBC1D22A, TBC1D25, TBX1, TBX6, TCF20, TDRD6, TDRP, TEF, TFAP2B, TFAP2D, TFE3, TGFB1I1, THAP7, TIMM17B, TIMP1, TIPIN, TJP1, TLCD3B, TLN2, TMEM121B, TMEM184B, TMEM219, TMEM240, TMEM52, TNFRSF10A, TNFRSF10B, TNFRSF10C, TNFRSF10D, TNFRSF13C, TNFRSF18, TNFRSF21, TNFRSF4, TNKS, TNRC6B, TOB2, TOMM22, TOP3B, TP53TG3B, TPM1, TRABD, TRAM2, TRIM35, TRIM72, TRIOBP, TRIP4, TRMT2A, TRMT9B, TRMU, TRPM1, TSPO, TSPYL2, TSR2, TSSK2, TTC38, TTLL1, TTLL10, TTLL12, TTLL8, TUBA8, TUBGCP5, TUBGCP6, TUFM, TUSC3, TXNRD2, TYMP, UBE2J2, UBE2L3, UBE3A, UCP2, UCP3, UFD1, UPB1, UPK3A, USP17L2, USP18, USP27X, USP3, UXT, VKORC1, VPREB1, VPREB3, VPS13C, VPS37A, VWA1, WAS, WBP2NL, WDR13, WDR45, WNK3, WNT7B, XAGE1A, XAGE1B, XAGE2, XAGE3, XAGE5, XKR3, XKR5, XKR6, XPNPEP3, XPO6, XPO7, XRCC6, XRRA1, YDJC, YPEL1, YPEL3, ZBED4, ZC3H7B, ZDHHC2, ZDHHC8, ZNF182, ZNF267, ZNF280A, ZNF280B, ZNF395, ZNF48, ZNF596, ZNF609, ZNF629, ZNF630, ZNF646, ZNF668, ZNF688, ZNF689, ZNF70, ZNF705D, ZNF74, ZNF747, ZNF764, ZNF768, ZNF771, ZNF785, ZNF81, ZNF843, ZWILCH

Column: 2040-2392-4-10-S1.xls-9_Expression_and_Inherited_Sets-Unnamed_21
Genes (1061): ABAT, ABCA2, ABCA3, ABCB11, ABCB8, ABCF2, ABHD15, ABI1, ACBD5, ACCS, ACCSL, ACP1, ACP2, ACTC1, ACTR3B, ADAP2, ADCY4, ADCY9, ADGRE2, ADGRE3, ADGRL1, ADH1A, ADH1B, ADH1C, ADH4, ADH5, ADH6, ADH7, ADI1, AGAP3, AGAP4, AGBL2, AGPAT2, AHCYL2, AHI1, AIMP1, AJM1, AKAP7, AKAP8, AKAP8L, ALDH8A1, ALDOC, ALG1, ALKAL2, ALKBH3, ALLC, ALOX5, ALOX5AP, ALX4, AMBRA1, AMDHD2, ANAPC2, ANKRD13B, ANKRD26, ANKRD30A, ANKS3, ANTKMT, ANXA13, AP4S1, APBB1IP, AQR, ARF5, ARFGAP2, ARFGEF3, ARG1, ARHGAP1, ARHGAP12, ARHGAP21, ARHGAP5, ARHGDIG, ARHGEF38, ARPC4, ARRDC1, ASB10, ASF1B, ASIC2, ASIC3, ATAD2, ATAD5, ATF2, ATF7IP2, ATG13, ATG7, ATG9B, ATP2B2, ATP5F1C, ATP5MC3, ATP6V0C, ATP6V0E2, ATP6V1F, AVEN, AXIN1, B3GLCT, BAIAP3, BAMBI, BANK1, BBS5, BCLAF1, BDH2, BFAR, BICDL2, BLMH, BLTP2, BMS1, BRD4, BRICD5, BRK1, BRME1, BRPF1, C16orf89, C16orf90, C17orf75, C19orf12, C1QTNF4, C1QTNF8, C4orf17, C6, C7, C7orf33, C8G, C8orf76, C9, CACNA1B, CACNA1H, CALU, CAMK1, CAMSAP1, CAPN15, CARD6, CARD9, CARHSP1, CARMIL3, CASKIN1, CASP14, CAV3, CBLN3, CC2D1A, CCDC136, CCDC154, CCDC183, CCDC7, CCDC78, CCN2, CCNE1, CCNF, CCNY, CCPG1, CD82, CD84, CDC123, CDCA7, CDIN1, CDIP1, CDK5, CDK5R1, CELF1, CELF2, CEMP1, CENPE, CEP41, CFAP210, CGNL1, CHCHD3, CHMP4A, CHN1, CHPF2, CHRM4, CHRM5, CHRNA1, CHST1, CHTF18, CIAO3, CIDEB, CIDEC, CIITA, CIMIP2A, CIRSR, CISD2, CKAP5, CLCN7, CLDN6, CLDN9, CLEC16A, CLEC17A, CLIC3, CMA1, CNTNAP2, COCH, COL5A1, COLEC11, COPG2, COPRS, CORO6, CORO7, CPA1, CPA2, CPA4, CPA5, CPD, CPNE6, CPNE9, CPPED1, CRAMP1, CREB3L1, CREB3L2, CREBBP, CRELD1, CREM, CRLF3, CRY2, CRYBA1, CRYGN, CSGALNACT2, CSTPP1, CTNNA2, CTSG, CUL1, CUL2, CXCL12, CXXC4, CYBRD1, CYP4F11, CYP4F12, CYP4F2, CYP4F22, CYP4F3, CYP4F8, CYSRT1, DAB2, DAPP1, DCAF11, DCAF15, DCAF17, DDB2, DDIT4L, DDX39A, DECR2, DEPP1, DERL1, DEXI, DGKZ, DHRS1, DHRS13, DHRS9, DHTKD1, DIPK1B, DLX1, DLX2, DNAAF4, DNAAF8, DNAJA3, DNAJB1, DNAJB14, DNASE1, DNASE1L2, DNLZ, DPH6, DPH7, DPP7, DTD2, DYNC1I2, E4F1, ECHDC3, ECI1, EDF1, EEF2KMT, EFCAB5, EGFL7, EGFLAM, EHMT1, EIF4E, EIPR1, ELOB, EMC3, EMC4, EMC7, EMC9, EMCN, EME2, EMP2, ENKUR, ENPP1, ENPP3, ENTPD2, ENTPD8, ENTR1, EPB41L2, EPC1, EPHA1, EPHX3, ERAL1, ERCC4, EVA1A, EVI2A, EVI2B, EVX2, EXD3, EXT2, EYA4, EZH2, F2, FAHD1, FAM110C, FAM222B, FAM234A, FAM91A1, FANCD2, FANCD2OS, FASTK, FASTKD1, FBXL16, FBXO32, FBXO4, FBXW5, FCN1, FCN2, FER1L6, FITM1, FLNC, FLOT2, FLT1, FLYWCH1, FLYWCH2, FNBP4, FOXG1, FOXN1, FREY1, FSCN3, FSIP1, FUT7, FXYD4, FYB1, FZD8, G2E3, GAD1, GAD2, GALNT11, GALNTL5, GARIN1A, GARIN1B, GATA3, GBX1, GCC1, GCFC2, GCOM1, GFER, GHRL, GIMAP1, GIMAP2, GIMAP4, GIMAP5, GIMAP6, GIMAP7, GIMAP8, GIPC1, GIT1, GJD2, GJD4, GLIS2, GLT6D1, GLYR1, GMPR2, GNB4, GNG13, GNPTG, GOLGA8A, GOLGA8B, GORASP2, GOSR1, GPR155, GPR158, GPR176, GPSM1, GRIN1, GRIN2A, GSPT1, GSTCD, GZMB, GZMH, H2AZ1, HACL2, HAGH, HAGHL, HAPSTR1, HARBI1, HAS2, HAT1, HBA1, HBA2, HBM, HBQ1, HBS1L, HBZ, HCFC1R1, HEATR5A, HEBP2, HECTD1, HILPDA, HMGB1, HMOX2, HNRNPF, HOXD1, HOXD10, HOXD11, HOXD12, HOXD13, HOXD3, HOXD4, HOXD8, HOXD9, HRH1, HS3ST6, HSD17B12, HSPH1, IFNGR1, IFT140, IFT20, IFT38, IGFALS, IL17RC, IL17RE, IL20RA, IL22RA2, IL27RA, IL32, IMPDH1, INPP5E, INTS12, IPO4, IRAK2, IRF5, IRF9, ITGA6, ITGB1, ITIH2, ITIH5, JAGN1, JCAD, JMJD8, KATNAL1, KATNBL1, KBTBD4, KCNH2, KCNMB2, KCNMB3, KCNT1, KCP, KCTD5, KHNYN, KIAA1217, KIF5B, KIN, KLF14, KLHDC10, KLHL23, KLHL38, KLHL41, KMT2C, KRABD3, KREMEN2, LAMTOR3, LARGE2, LCN1, LCN10, LCN12, LCN15, LCN6, LCN8, LCN9, LCNL1, LEP, LHFPL4, LHX3, LIFR, LITAF, LMF1, LNPK, LPCAT4, LRP2, LRP4, LRRC26, LRRC37B, LRRC4, LRRC61, LRRTM1, LRRTM4, LTB4R, LTB4R2, LUC7L, LYRM9, LYZL1, LYZL2, MADD, MAMDC4, MAN1B1, MANBA, MAP3K20, MAP3K5, MAP3K8, MAP7, MAPK8IP1, MAPK8IP3, MASTL, MCRIP2, MDK, MDP1, MED23, MEDAG, MEFV, MEIOB, MEIS2, MEST, METAP1, METAP1D, METRN, METTL22, METTL26, METTL2B, METTL5, METTL8, MFN1, MGRN1, MKLN1, MKX, MLST8, MMP25, MNS1, MOXD1, MPG, MPP7, MROH2B, MRPL19, MRPL28, MRPL41, MRPS2, MRPS34, MRTFB, MSLN, MSRB1, MTCH2, MTFR2, MTMR14, MTPAP, MTSS1, MTTP, MTUS2, MTX2, MYB, MYBPC3, MYO18A, MYO1D, MYO3A, MYO3B, MYT1L, NAA60, NACC2, NAGPA, NANOS3, NDOR1, NDUFB10, NDUFB7, NDUFB9, NDUFS3, NEDD4, NEDD8, NEK8, NELFB, NF1, NFATC4, NFKB1, NHERF2, NHLRC4, NHSL1, NLK, NLRC3, NME3, NME4, NMRAL1, NOP10, NOP9, NOS2, NOS3, NOTCH1, NOTCH3, NOVA1, NOXA1, NOXO1, NPDC1, NPNT, NPRL3, NPW, NR1H3, NRARP, NRF1, NRL, NRP1, NSMCE2, NSMF, NSRP1, NTAQ1, NTHL1, NTN3, NUB1, NUBP1, NUBP2, NUBPL, NUDT16L1, NUDT5, NUFIP2, NUP160, NUTM1, NYNRIN, OBP2A, ODAD2, OGG1, OLA1, OLFM1, OLIG3, OMG, OPN1SW, OR10H1, OR10H2, OR10H3, OR10H4, OR10H5, OR13A1, OR1F1, OR1I1, OR2A4, OR2C1, OR4A47, OR4B1, OR4C3, OR4C45, OR4S1, OR4X1, OR4X2, OR7A10, OR7A17, OR7A5, OR7C1, OR7C2, OSMR, OXCT1, OXTR, PACSIN3, PAEP, PAM16, PAQR4, PARD3, PARN, PAX4, PAXX, PBOV1, PCK2, PDE7B, PDIA2, PDIA4, PDK1, PDPK1, PDSS1, PERP, PEX16, PEX7, PGAP6, PGBD4, PGLYRP2, PGP, PHF12, PHF21A, PHOSPHO2, PHPT1, PIERCE1, PIGB, PIGQ, PIGS, PIK3CA, PIPOX, PKD1, PKMYT1, PKN1, PLA2G10, PLCXD3, PLEKHF1, PLXNA4, PMM2, PMPCA, PNPLA7, PODNL1, PODXL, POLDIP2, POLR3K, POMP, POP4, PPA2, PPIG, PPL, PPP1R1C, PPP1R26, PPP3CA, PRDM11, PRKAA1, PRKACA, PRKAG2, PRKCG, PRKD1, PRM1, PRM2, PRM3, PROCA1, PROSER2, PRR35, PRRT3, PRRT4, PRSS21, PRSS22, PRSS27, PRSS33, PRTFDC1, PRTG, PSMC3, PSMD11, PSME1, PSME2, PTCHD3, PTGDS, PTGER1, PTGER4, PTPMT1, PTPN20, PTPRJ, PTX4, PXDN, PYGO1, QSOX2, RAB11FIP3, RAB11FIP4, RAB18, RAB26, RAB27A, RAB34, RAB40C, RAB8A, RABGGTA, RABL6, RAD18, RAP1GDS1, RAPGEF4, RAPSN, RARRES2, RASAL3, RASGEF1A, RASGRP1, RASSF4, RBFOX1, RBM28, REC8, REG1A, REG1B, REG3A, REG3G, REPIN1, RET, RFX1, RFX7, RGS11, RHBDF1, RHBDL1, RHBDL3, RHEB, RHOT1, RHOT2, RICTOR, RIMOC1, RIPK3, RLN3, RMI2, RNASEH1, RNF135, RNF139, RNF151, RNF208, RNF31, RNPS1, ROGDI, RPL23A, RPL37, RPL3L, RPS12, RPS2, RPS7, RPUSD1, RPUSD3, RSKR, RSL1D1, RSL24D1, RYR3, SACK1A, SAMD1, SAPCD2, SARM1, SCFD1, SCRN3, SDCCAG8, SDF2, SDR39U1, SEBOX, SEC13, SEC14L5, SEC16A, SEC61A2, SETD5, SEZ6, SFMBT2, SGK1, SH3YL1, SHISA9, SLC12A6, SLC13A2, SLC18B1, SLC1A6, SLC25A12, SLC2A12, SLC34A3, SLC35C1, SLC35D3, SLC39A13, SLC39A8, SLC46A1, SLC46A3, SLC4A2, SLC6A1, SLC6A11, SLC6A4, SLC7A1, SLC9B1, SLC9B2, SLX4, SMARCD3, SMO, SNAPC4, SND1, SNN, SNRNP25, SNTG2, SNX29, SOCS1, SOHLH1, SOX8, SP3, SP5, SPACA3, SPAG5, SPI1, SPRED1, SPSB3, SQLE, SRGAP3, SRL, SRRM2, SSB, SSH2, SSMEM1, SSNA1, SSTR5, SSUH2, STPG2, STPG3, STRIP2, STRN3, STUB1, STX7, STXBP6, SUPT6H, SUZ12, SVIL, SYDE1, SYNGR3, SYT13, TAAR1, TAAR2, TAAR5, TAAR6, TAAR8, TAAR9, TACR3, TADA3, TAF3, TAOK1, TATDN1, TATDN2, TBC1D24, TBC1D31, TBCK, TBL1XR1, TBL3, TBPL1, TCF12, TCF21, TECR, TEDC2, TEFM, TEKT5, TEKTL1, TELO2, TET2, TEX26, TEX9, TFAP4, TGM1, THBS1, THNSL1, THOC6, THUMPD3, TIGD7, TINF2, TLCD1, TLK1, TM9SF1, TMCO5A, TMEM141, TMEM176A, TMEM176B, TMEM18, TMEM186, TMEM203, TMEM204, TMEM209, TMEM250, TMEM65, TMEM72, TMEM97, TMEM98, TMIGD1, TMUB1, TNFAIP1, TNFAIP3, TNFRSF12A, TNFRSF17, TNP2, TNPO3, TOR4A, TP53I11, TP53I13, TPM4, TPO, TPRN, TPSAB1, TPSB2, TPSD1, TPSG1, TRAF2, TRAF4, TRAF7, TRAP1, TRAPPC12, TRIB1, TRMT10A, TSC2, TSGA13, TSHZ3, TSLIG3B, TSPAN18, TSPAN33, TSPAN5, TSR3, TSSK4, TTC17, TTC33, TTLL3, TUBB4B, TVP23A, TXNDC11, TYW2, UAP1L1, UBAC1, UBALD1, UBE2D3, UBE2H, UBE2I, UBL3, UBN1, UBR3, UNC119, UNC13C, UNKL, UPF2, UQCC4, UQCRFS1, URI1, USP6NL, USP7, USPL1, UTP6, VASN, VHL, VMA12, VNN1, VNN2, VTN, WAC, WASHC2C, WASHC5, WDR24, WDR72, WDR86, WDR90, WFIKKN1, WIPF1, WIZ, XRCC2, YME1L1, ZC3H7A, ZC3HC1, ZEB1, ZFAND4, ZG16B, ZHX1, ZHX2, ZMAT3, ZMYND19, ZNF174, ZNF200, ZNF205, ZNF207, ZNF212, ZNF213, ZNF22, ZNF239, ZNF248, ZNF25, ZNF263, ZNF280D, ZNF282, ZNF32, ZNF333, ZNF33A, ZNF33B, ZNF37A, ZNF398, ZNF408, ZNF425, ZNF438, ZNF467, ZNF485, ZNF500, ZNF536, ZNF572, ZNF597, ZNF598, ZNF639, ZNF746, ZNF75A, ZNF770, ZNF775, ZNF777, ZNF786, ZNF862, ZSCAN10, ZSCAN32, ZSWIM4

Column: 2040-2392-4-10-S1.xls-9_Expression_and_Inherited_Sets-Unnamed_28
Genes (171): AANAT, ABI2, ADA, ADORA2A, AHI1, APC, APOE, AR, ARNT2, ASIC2, ASMT, ATP10A, ATP2B2, AVPR1A, BAIAP2, BDNF, BLMH, C4B, CACNA1G, CACNB1, CCL20, CCL25, CDH6, CEP41, CNIH3, CNTFR, CNTNAP2, COMT, COPG2, CREBBP, CRHR1, CYP11B1, DACT1, DDC, DHFR, DHRS7B, DISC1, DLX1, DLX2, DLX5, DLX6, DRD1, DRD2, DRD3, DUSP3, EIF1AY, EN2, EPN3, ESR1, ESR2, FMR1, FOXP2, FXR1, GABRA2, GABRA4, GABRA5, GABRB2, GABRB3, GABRG3, GABRP, GAD1, GCH1, GNB4, GPX1, GRIK2, GRIN2A, GRIP1, GRM8, GSTM1, GTF2I, HLA-A, HLA-B, HLA-DRB1, HOXA1, HOXD1, HTR1B, HTR3A, HTR3C, HTR3E, HTR4, HTR5A, INPP1, ITGA4, ITGB3, KCNMB2, KDM4C, KIF18B, LAMB1, LASP1, LAT, LDHD, LMX1B, MACROD2, MACROH2A1, MAOA, MARK1, MECP2, MEST, MET, MT-CYB, MT-ND1, MT-ND2, MT-ND3, MT-ND4, MT-ND5, MTF1, MTHFR, MTRR, MYO1D, NDUFA5, NF1, NLGN1, NLGN3, NLGN4X, NLGN4Y, NOS2, NPAS2, NRCAM, NRP2, NRXN1, NSUN6, NTF3, NTF4, NTRK1, NTRK2, NTRK3, OMG, OTX1, OXTR, PER1, PEX7, PIK3CG, PITX1, PLAUR, PON1, PRKCB, PRL, PRLR, PTAR1, PTGS2, PTS, RAB3GAP2, RAPGEF4, RELN, ROBO3, ROBO4, SERPINE1, SKAP1, SLC19A1, SLC1A1, SLC25A12, SLC6A4, SLC7A5, SNRPN, STK39, STX1A, SYPL1, TCN2, TDO2, TMEM98, TPH1, TPH2, TRIM68, TSC2, TSGA13, UBE2H, UBE3A, WNT2, XPO1, YWHAB, YWHAZ

Column: 2040-2392-4-10-S1.xls-9_Expression_and_Inherited_Sets-Unnamed_40
Genes (1191): A2M, AADACL2, AARS1, ABCA12, ABCA13, ABCA2, ABCC12, ABHD14A, ABHD14B, ABHD15, ABI3BP, ACACB, ACADM, ACADSB, ACLY, ACO2, ACP2, ACP6, ACSS2, ACTR1A, ACY1, ADA2, ADAM22, ADAM33, ADAMTS3, ADCY5, ADGRG5, ADGRL1, ADGRV1, ADH5, ADNP, ADRA2B, ADRB2, ADSL, AFF2, AFF4, AGAP1, AGBL4, AGK, AGO1, AGTR2, AHCY, AHNAK2, AHSP, AIFM1, AK5, ALAS1, ALOX12B, AMER3, AMY1C, AMY2B, ANAPC7, ANK2, ANK3, ANKDD1A, ANKRD13A, ANKRD35, ANKRD7, ANKS1A, ANO5, ANTXR1, AOC3, AP3B2, APAF1, APBA2, APH1A, APLF, APLNR, APOC3, AREL1, ARHGAP15, ARHGAP45, ARHGEF10L, ARHGEF6, ARID1B, ARL14, ARMC5, ARMC9, ARNT, ARNT2, ARPC3, ARX, ASAH2, ASB1, ASB17, ASCC3, ASIP, ASMT, ATP10D, ATP13A4, ATP1B1, ATP2A2, ATP2B2, ATP2B3, ATP6AP1, ATP6AP2, ATRNL1, ATRX, AUTS2, AVPR1A, AXDND1, B3GALNT1, BCAP31, BCKDK, BCL11A, BCL2, BCL7C, BCORL1, BDNF, BEX2, BEX3, BGN, BLTP2, BMP1, BPIFC, BRCA2, BRD1, BRSK2, BRWD1, BSPRY, BTN1A1, C10orf90, C10orf95, C12orf76, C15orf62, C18orf54, C2orf42, C3, C3orf38, C4B, CACHD1, CACNA1A, CACNA1D, CACNA1E, CACNA1F, CACNA1H, CACNA2D2, CACNA2D3, CADM1, CADM2, CADPS, CALCA, CAMP, CAPN10, CASK, CASP3, CBX4, CCAR2, CCDC14, CCDC18, CCDC63, CCDC90B, CCL2, CCL28, CCNJ, CD151, CD160, CD247, CD38, CD72, CDC25A, CDC42BPB, CDCA7L, CDH5, CDHR5, CDKL5, CDON, CDX2, CELA1, CEP350, CERS6, CFAP119, CFAP251, CHD1, CHD2, CHD3, CHD7, CHD8, CHN1, CHRNA4, CHRNA7, CHRNB2, CHRND, CHST5, CIAO1, CIAO2A, CISH, CLCN4, CLEC18C, CLTC, CNKSR2, CNOT1, CNOT3, CNOT4, CNST, CNTN4, CNTNAP2, COG4, COL12A1, COL15A1, COL25A1, COMT, COX6A2, CPZ, CRY1, CRYBA1, CSDE1, CSMD1, CSMD3, CSNK1G1, CST9, CSTF2T, CTF1, CTH, CTNNB1, CTNND2, CTSD, CTTNBP2, CUBN, CUEDC2, CUL3, CUL5, CXCL1, CXCL8, CXCR3, CXCR4, CYFIP1, CYP1A2, CYP20A1, CYP3A4, CYP3A5, CYP3A7, CYP4F3, CYTH4, DAB2, DAG1, DBH, DBNL, DBR1, DCAF1, DCAF4, DCTN5, DDI2, DDR2, DDX19A, DDX19B, DDX20, DDX3X, DEFB103A, DEFB105A, DEFB105B, DEFB106A, DEFB109B, DENND10, DENND5A, DENR, DEPDC7, DET1, DGCR8, DICER1, DIP2A, DIP2C, DIPK2A, DISC1, DLG3, DLG4, DLL1, DLX6, DMTF1, DMXL2, DNAH11, DNAH17, DNAH5, DNAH7, DNAH9, DNAJB7, DNAJB9, DNMT3A, DOC2A, DOCK3, DPH7, DPP3, DPP4, DPYD, DRD2, DRD3, DRD4, DRD5, DRP2, DSC1, DSC2, DST, DUS1L, DUSP15, DUSP26, DUSP3, DUSP7, DXO, DYNAP, DYNLRB1, DYNLT3, DYRK1A, EBAG9, ECM2, EFCAB5, EFCAB8, EFR3A, EHBP1, EHD2, EHMT1, EIF2S2, EIF3G, EIF4E, EIF4G1, ELAPOR2, ELAVL4, ELK1, ELL, EMC4, EN2, EP300, EPHA3, EPHB2, EPHB6, ERV3-1, ESPN, ESS2, ETFB, ETFBKMT, EWSR1, EXOSC6, EXT1, FAF2, FAM185A, FAM216A, FAM8A1, FAM91A1, FAT1, FBH1, FBRS, FBXL15, FBXL19, FBXL5, FBXL6, FBXO10, FBXO33, FBXW12, FBXW9, FCRL6, FCSK, FEZF2, FGD1, FGD3, FGF10, FGF22, FLG, FMR1, FN1, FNIP1, FOXP1, FOXP2, FREM3, FRMD5, FRMPD4, FRYL, FUS, GAB1, GABRA2, GABRA3, GABRA4, GABRA5, GABRB1, GABRB3, GABRE, GABRG1, GABRG3, GABRQ, GAD1, GAD2, GAK, GALC, GALNT18, GBE1, GBF1, GBP6, GCLC, GDI1, GEM, GEMIN4, GFAP, GGT7, GIMAP8, GIT2, GJA10, GLDC, GLMN, GLO1, GLRA2, GLRA3, GLRB, GLRX, GLRX3, GLUD2, GLYAT, GMFG, GNA11, GNAS, GNB1L, GNL3L, GNRHR, GOLGA3, GON4L, GPM6B, GPN3, GPR139, GPR146, GPR173, GPR50, GPR62, GPRASP1, GPRIN3, GPS1, GPX8, GREB1L, GRIA2, GRIA3, GRIK2, GRIK5, GRIN2B, GRIN3B, GRIP1, GRIPAP1, GRM2, GRM3, GRM5, GRM7, GRM8, GRPR, GSAP, GSDMC, GSE1, GSS, GSTM1, GSTP1, GTF2I, GTF2IRD1, GZMB, H2AC11, H2AC12, H2AC8, H2AZ2, H2BC11, H2BC12, H4C9, HCFC1, HDAC6, HDGFL2, HDLBP, HGF, HIGD2A, HIRIP3, HLA-DRB1, HLA-DRB4, HLTF, HMGA2, HMGB1, HMGCS1, HNMT, HNRNPF, HNRNPH2, HOMER1, HOXA1, HRAS, HS6ST2, HSD3B7, HSPA9, HSPB2, HTATIP2, HTR2A, HTR2C, HTR4, HVCN1, ID3, IDH3G, IFNG, IFT70A, IFT81, IGBP1, IKBIP, IL12A, IL13, IL17A, IL1B, IL1R1, IL1R2, IL1RAPL1, IL1RAPL2, IL20RB, IL23A, IL34, IL5, IL6, IMMP2L, INCENP, INMT, INPP4B, INPP5B, INTU, IQCE, IQCF1, IQCF2, IQGAP2, IQGAP3, IQSEC2, IRAK1, IRF2BPL, ISLR2, ITCH, ITGA11, ITGA2, ITGA5, ITGAD, ITGAM, ITGAX, ITGB2, ITGB3, ITSN2, JARID2, JCAD, JMJD1C, KALRN, KANK1, KANSL2, KAT8, KATNAL2, KATNIP, KCND1, KCND2, KCND3, KCNE5, KCNMA1, KCNS1, KCNT2, KDM5C, KDM6B, KIAA0232, KIAA0319, KIAA1549, KIRREL3, KMT2A, KMT2C, KMT2E, KMT5B, KRABD3, KRABD5, KRT80, KRTAP9-3, L1TD1, L3MBTL1, L3MBTL2, LAMB2, LAMC3, LCN10, LEMD3, LGR4, LGSN, LHX8, LIPE, LLGL1, LMO3, LMTK3, LRFN5, LRP1, LRP2, LRRC8B, LRRIQ1, LRRK1, LRRN3, LRRTM3, LTBP1, LTN1, LY6G6F, MACC1, MADD, MANF, MANSC1, MAOA, MAOB, MAP1A, MAP1LC3A, MAP2, MAP4, MAPK1, MAPK3, MAPK7, MARK1, MARK2, MBD1, MBD2, MBD3, MBD4, MBD5, MCAM, MCF2, MCM2, MCPH1, MDH1, MDH1B, MDM2, MDN1, MECP2, MED13L, MEF2C, MEGF11, MET, METTL14, MFRP, MGAT4C, MICAL2, MINDY2, MKI67, MMEL1, MMP8, MMRN2, MOB4, MPDZ, MPHOSPH8, MR1, MRTFB, MSANTD3, MSH4, MSH6, MSN, MST1R, MTCL3, MTFMT, MTHFR, MTHFS, MTMR12, MTMR2, MTMR9, MTNR1A, MTNR1B, MUC16, MUC4, MYB, MYBBP1A, MYBPC3, MYCBP2, MYH10, MYH9, MYO18A, MYO1A, MYO5B, MYO7A, MYO7B, MYOF, MYOM2, NAA38, NAA40, NAB2, NACA, NAPRT, NAV2, NAXD, NBEA, NBEAL1, NCAM1, NCAPD2, NCKAP1, NCOA6, NDST4, NECAB1, NEGR1, NF1, NFASC, NFIA, NFKB1, NFKB2, NGF, NIPA1, NIPA2, NISCH, NLGN1, NLGN3, NLGN4X, NLGN4Y, NLRP11, NLRX1, NME6, NNT, NOLC1, NOS1, NOS1AP, NOTCH3, NOX4, NPFFR2, NPTX2, NPY1R, NPY5R, NR2F1, NR3C2, NR4A2, NR5A2, NRG2, NRXN1, NRXN2, NSUN7, NTF3, NTF4, NTNG1, NTS, NUAK1, NUDT17, NUFIP2, NUP133, NUP98, OAZ2, OBSL1, OGT, OPHN1, OPLAH, OPRL1, OR10Z1, OR11L1, OR2D2, OR5AC2, OR6N2, OR8H1, ORAI3, OSER1, OTX1, OXTR, P2RY4, PACS2, PAEP, PAIP1, PAQR4, PARP3, PAX3, PAX5, PAX6, PBRM1, PCBP4, PCDH10, PCDH11X, PCDH11Y, PCDH19, PCDH7, PCDHA13, PCDHB16, PCDHB4, PCLAF, PCNX1, PCNX4, PCOLCE, PCYT1B, PDCD1, PDE4A, PDE4B, PDGFRB, PDIA6, PDPR, PDZD4, PER1, PGAP6, PGD, PHF12, PHF19, PHF2, PHF3, PHF5A, PHKG2, PIAS1, PIF1, PIGU, PIK3R6, PIP4P2, PIPOX, PITPNM3, PITX1, PIWIL4, PKD1L3, PLA2G12A, PLCD1, PLCD4, PLEC, PLEKHA8, PLK2, PLOD3, PLXDC1, PLXNA3, PLXNB1, PLXNB3, PNCK, PNPLA7, POC1A, POGZ, POLQ, POLR2A, POLR2J, POLR2J2, POLR2J3, POLR3C, POLRMT, POMC, PON1, POPDC2, PPDPFL, PPIB, PPM1D, PPM1L, PPP1CC, PPP1R15B, PPP1R18, PPP1R3F, PPP2R1B, PPTC7, PRCP, PRF1, PRKCA, PRKCB, PRKN, PRKX, PRMT6, PRODH, PRPF39, PRR14, PRSS16, PRSS36, PRSS8, PSD, PSEN1, PSG7, PSMD10, PSMD14, PSMG4, PTEN, PTGES, PTGR1, PTK7, PTP4A1, PTPRK, PWWP2A, PYCARD, PYDC1, RAB11FIP5, RAB27B, RAB2A, RAB33A, RAB39B, RABGGTA, RABGGTB, RAD21L1, RAD54L2, RAD9B, RANGAP1, RAPGEF4, RASA2, RASA4, RASSF9, RBFOX1, RBM15B, RBMS3, RBPMS2, RBX1, REEP3, RELN, RESF1, REST, RFX2, RFX8, RGMA, RGS22, RIC1, RIMS1, RIMS2, RIMS3, RNF115, RNF123, RNF38, RNF40, RO60, ROCK1, RORA, ROS1, RPGRIP1, RPL10, RPL29, RPP25, RPRD1A, RPS4X, RPS6KA3, RPS6KA6, RRP9, RTF1, RTN1, RTN4RL1, RUSF1, RUVBL1, RYR1, SAFB, SART3, SBF1, SCARB2, SCG3, SCHIP1, SCN1A, SCN2A, SCP2, SCRIB, SCUBE2, SCYL1, SDC2, SEC22C, SEL1L, SELENOP, SEMA3G, SEMA4G, SEMA5A, SESN2, SETBP1, SETD1A, SETD2, SETD5, SEZ6, SEZ6L2, SF3B3, SFPQ, SGSM3, SH2D3C, SH3KBP1, SH3TC2, SHANK2, SHANK3, SHROOM2, SLC17A3, SLC17A6, SLC1A2, SLC22A9, SLC25A12, SLC25A39, SLC25A5, SLC26A5, SLC2A9, SLC30A5, SLC34A3, SLC38A5, SLC39A10, SLC39A5, SLC40A1, SLC44A5, SLC4A10, SLC5A2, SLC6A1, SLC6A13, SLC6A3, SLC6A4, SLC6A8, SLC7A3, SLC7A7, SLC8A3, SLC9A1, SLC9A6, SLC9A9, SLCO1C1, SLFN5, SLITRK1, SLITRK2, SLITRK4, SMARCC1, SMARCC2, SMC3, SMCHD1, SNAP25, SNAPC5, SNRK, SNTG1, SNTG2, SNX1, SNX12, SNX22, SORCS1, SP7, SPAG11B, SPAG17, SPAST, SPATA13, SPATA31F1, SPATA6L, SPDYE2, SPG21, SPMIP8, SPP2, SPRR2D, SPTSSB, SRBD1, SRCAP, SRGAP1, SRGAP3, SRPRA, SRRM2, SRSF3, SSBP1, ST13, ST3GAL2, ST3GAL3, ST3GAL6, ST6GALNAC3, ST7, STARD9, STAT2, STIL, STK36, STX1A, STX1B, STX4, STXBP1, STXBP3, SUCLA2, SUFU, SUPT16H, SV2B, SVIL, SYN1, SYNE1, SYNE2, SYNRG, TAF1L, TANK, TAOK1, TAOK2, TAS2R10, TAS2R3, TATDN2, TBC1D23, TBL1XR1, TBR1, TBX18, TBX4, TCERG1L, TCF3, TCF4, TCF7L1, TCHP, TCN2, TCTN1, TDRD5, TECTA, TEF, TET1, TEX264, TGFB1I1, TGM3, THSD7A, TIMP1, TIPIN, TJP3, TLCD4, TLK2, TLR9, TM4SF19, TMC4, TMEM130, TMEM47, TMPRSS2, TNKS, TOB2, TOP1, TOPORS, TP53INP2, TP53TG3, TPH1, TPK1, TRAF4, TRAF7, TRAPPC14, TRAPPC8, TREH, TRIM17, TRIM43, TRIO, TRIP12, TRIP4, TRO, TROAP, TRPC5, TRPM5, TRPM7, TRRAP, TRUB1, TSC1, TSC2, TSNARE1, TSNAX, TSPAN17, TSPAN7, TSPYL5, TSR2, TTC28, TTC39A, TTF2, TTN, TUBA1A, TUBG1, TUBGCP4, TUBGCP5, TYR, TYRO3, UBE3A, UBE3C, UBN2, UBR3, UGGT1, UGT2B10, UIMC1, UNC5D, UNC80, UNK, UPF1, USH2A, USP15, USP18, USP38, USP46, USP9X, VAMP7, VAV3, VCP, VGLL3, VIP, VIPR2, VKORC1, VKORC1L1, VPS29, VPS39, VWCE, WDFY3, WDR1, WDR4, WNK3, WNT2, WNT5A, XIRP1, XPO5, YME1L1, YTHDC2, ZBED2, ZBED4, ZBTB35, ZBTB41, ZC3H11D, ZC3H12B, ZC3H7B, ZDHHC1, ZFC3H1, ZFP69, ZFYVE26, ZFYVE9, ZKSCAN5, ZMYM2, ZMYND11, ZMYND8, ZNF107, ZNF155, ZNF213, ZNF214, ZNF248, ZNF25, ZNF267, ZNF292, ZNF311, ZNF335, ZNF420, ZNF451, ZNF589, ZNF609, ZNF638, ZNF644, ZNF646, ZNF668, ZNF675, ZNF676, ZNF679, ZNF688, ZNF689, ZNF764, ZNF785, ZNF813, ZNF91, ZSCAN25
